Gene lists read by software from the paper's tables and supplementary files (Rummagene). Names were converted to human gene symbols, whatever the organism studied; row order is not kept.

Genes (25): ATRX, CCDC40, DMD, DNAAF6, DNAH11, DNAH9, DSC2, FANCC, FANCM, FBN1, FKTN, FLNA, IRF7, MYH7, MYLK2, PLG, RAC2, RBCK1, RYR2, SDHA, SGCG, SPAG1, TNNC1, TNNI3, TTN
Column: jcdd-09-00216.nxml--Transcript
Caption: variant in a CMP gene in 8/12 index patients related to DCM (Figure 1, **Table 2**)  Genetic CMP and immune disease variantsENSG00000155657ENSG00000185507ENSG00000141519ENSG00000114854ENSG00000166147ENSG00000198947ENSG00000105877ENSG00000129991ENSG00000104450ENSG00000187790ENSG00000092054ENSG00000101306ENSG00000102683ENSG00000007174ENSG00000085224ENSG00000080572ENSG00000158169ENSG00000106692ENSG00000196924ENSG00000128340ENSG00000198626ENSG00000122194ENSG00000073578ENSG00000134755ENSG00000125826

Paper: PMC9321514
